Paper: PMC10782014
Source: Rummagene, which extracts columns of genes from supplementary tables. Genes are given as human symbols even where the study used another organism, and not in the table's order.

Column: mmc12.xlsx-Shared_gene_VA_biomarker-Gene
Caption: Supplementary material
Genes (26): AP1S2, BCORL1, CASK, CORO1A, DDX3X, FOXP1, GABRB3, GATA4, GRIN1, HNRNPH2, IQSEC2, KDM6A, KMT2C, MAPK3, MECP2, NLGN3, NSD1, RAI1, RPS6KA3, SLC34A1, SOX5, TAOK2, TBR1, UBE3C, UPF3B, USP9X

Column: mmc12.xlsx-Shared_gene_OXT_biomarker-Gene
Caption: Supplementary material
Genes (27): AP1S2, BCORL1, CASK, CORO1A, DDX3X, DLGAP2, FOXP1, FRMPD4, GABRB3, GRIN1, IQSEC2, KDM6A, KMT2C, MAPK3, MECP2, NLGN3, NSD1, PCDH19, RAI1, RPS6KA3, SHANK3, SHOX, SOX5, TAOK2, TBR1, UBE3C, USP9X

Column: mmc13.xlsx-A_-_biomarkers-Gene
Caption: Supplementary material
Genes (211): ABCA1, ACER2, ACHE, ADCY3, AGO4, AHI1, AKAP9, ALDH5A1, AMPD1, ANK2, ANK3, ARF1, ARHGAP5, ARID1B, ARID2, ARX, ASAP2, ASH1L, ASXL3, ATM, ATP1A1, ATP2B4, ATP7A, ATRX, AWAT2, BCL11A, BCORL1, BRWD3, BTAF1, CACNA1D, CAPRIN1, CASK, CCT4, CDC42BPB, CDH13, CDK13, CDKL5, CHD1, CHD7, CHD8, CLASP1, CNKSR2, CREBBP, CTBP2, CTNNB1, CUL3, CUX1, CUX2, CYP26B1, CYP27C1, DDX3X, DIP2C, DLGAP1, DMD, DNMT3A, DPYSL2, DSCAM, DYNC1H1, DYRK1A, EHMT1, EIF4E, ELK1, EP400, EXT1, FBN1, FMR1, FOXG1, FOXP1, FOXP2, GABRB1, GABRB3, GABRG3, GIGYF2, GLUD1, GNAI1, GPC4, GRIA1, GRIA2, GRIN2B, GTF2I, GTF2IRD1, HDAC8, HDLBP, HECW2, HEPACAM, HERC2, HOXD1, HUWE1, ILF2, INSIG1, IQSEC2, JAK2, JARID2, KDM5C, KDM6A, LAMB1, LLGL1, LTK, MAGEL2, MBD5, MECP2, MED13, MED13L, MEIS2, MORC3, MYB, MYO9B, MYT1L, NBEA, NCKAP1, NCOA6, NEXMIF, NFIB, NLGN1, NLGN3, NLGN4X, NR0B1, NR2F1, NR3C2, NRXN1, NTNG1, NUAK1, OCRL, PAK2, PAX5, PER2, PHF12, PHF21A, PHF3, PHF8, PIK3CA, PNPLA4, PPARD, PPP5C, PRKCB, PRKD1, PSMD12, PTK7, QRICH1, RAB2A, RAPGEF4, RARA, RASAL1, RBM12, RBP3, RELN, RERE, RIMS1, RLIM, RNF38, RORA, RORB, RPL10, RPS6KA3, SETBP1, SETX, SH3D19, SHANK2, SIN3A, SKI, SLC34A1, SLC7A3, SMARCA2, SMARCA4, SMARCA5, SMARCC2, SMC3, SOX5, SPEN, SPP2, SRCAP, SREBF1, STAG1, STXBP1, SYNE1, SYT1, TAF1, TAF6, TANC2, TBL1XR1, TBX1, TCF4, TCF7L2, TERF2, TNC, TNRC6B, TRAPPC9, TRIO, TRIP12, TRRAP, TSC2, TSHZ1, TXNIP, UBA1, UBE3A, UBE3C, UBR5, UNC13A, USP22, USP7, USP9X, VEZF1, VIL1, WDFY3, WNT7B, WNT9A, YES1, ZIC3, ZMYND11, ZNF292, ZNF462

Column: mmc13.xlsx-B_-_Non-PC_VARGs-Gene
Caption: Supplementary material
Genes (189): ABTB2, ADH6, AHSP, AKR1C4, AKT1, ALDH1A1, ALDH1A2, ALDH1A3, APOA1, APOB, APOM, AQP1, ARG1, ASCL1, ASXL1, ATXN2, BAX, BCL2, BMP2, BMP6, BRINP1, BRINP2, BRINP3, CALR, CCND1, CCND2, CDC37, CDC42, CLINT1, CLK2, CNOT7, COL1A1, CRABP2, CREB1, CRKL, CSF3R, CYP1B1, CYP26A1, CYP26C1, CYP2A6, CYP2A7, CYP2B6, CYP2C18, CYP2C8, CYP2D6, CYP2S1, CYP2W1, CYP3A7, DAD1, DAZAP2, DDX3Y, DERL1, DGKZ, DHRS3, DHRS4, DHRS7C, DHRS9, DKK1, DNMT3B, EPHA3, ERBB4, ESRRG, FABP5, FGFR2, FOXN1, FRMD4A, FZD10, FZD7, GJA1, GJB2, HMGCS1, HOXA1, HOXC8, HSD17B6, IDH3A, IGF2R, IGFBP2, IGFBP7, IRF2BP1, IRX3, ISCU, JUND, KIF21B, KLF4, LHX1, LRAT, LRIF1, LYN, MAP1B, MAPK1, MAPK13, MAPK14, MED1, MED25, MKRN1, MRPL11, MYOG, NCOA1, NCOR2, NDUFA13, NFE2L2, NHSL1, NOS1, NR0B2, NR1H4, NR2F2, NRARP, NRIP1, NTRK3, NUDT22, OPN5, OSBPL2, OSR1, OXT, PALLD, PAX2, PCK1, PDGFRB, PIP4P2, PLB1, PML, PNLIP, PNRC1, PPARA, PPARG, PRKCD, PTCH1, PTF1A, RARB, RARG, RBP2, RBPMS, RDH11, RDH14, RDH5, RDH8, RET, RHO, RLBP1, ROR2, RPE65, RSPO3, RXRA, SAR1A, SCARB1, SCPEP1, SDR9C7, SEC24C, SEPHS2, SERPINA5, SF3A3, SLC2A1, SLC4A1, SNW1, SPSB4, SRC, STRA6, STRA8, SUMO2, TACC1, TH, THRAP3, TMEM161A, TOMM22, TPM1, TRIML2, TTR, UBE2D3, UGT1A5, UGT1A6, UGT2A1, UGT2A3, UGT2B28, UGT2B4, UGT2B7, UNC45A, URGCP, WNT11, WNT3A, WNT5A, WNT8A, WNT8B, WTAP, XDH, YAP1, YY1, ZMYM2, ZNF35, ZNF536

Column: mmc2.xlsx-410_VARGs-Symbol; mmc8.xlsx-410_VARGs-Gene
Caption: Supplementary material
Genes (405): ABCA1, ABL2, ABTB2, ACER2, ACTN4, ADH1A, ADH1B, ADH1C, ADH4, ADH5, ADH6, ADH7, ADNP2, AFP, AHSP, AKR1B1, AKR1B10, AKR1B15, AKR1C3, AKR1C4, AKT1, ALDH1A1, ALDH1A2, ALDH1A3, ALDH8A1, ANKRD10, ANKRD17, AOX1, AP3D1, APOA1, APOA4, APOB, APOM, AQP1, AQP3, ARF1, ARG1, ARID5A, ASCL1, ASXL1, ATM, ATP7A, ATXN2, AURKA, AWAT2, BAX, BCL2, BCO1, BCO2, BECN1, BMP2, BMP6, BRINP1, BRINP2, BRINP3, C8G, CALR, CAP1, CAPZA1, CASD1, CAT, CCND1, CCND2, CD38, CDC37, CDC42, CDKN2D, CDX1, CLINT1, CLK2, CNOT1, CNOT7, COL1A1, CPD, CRABP1, CRABP2, CREB1, CREM, CRKL, CSF3R, CSNK2A1, CTBP2, CTNNB1, CTSH, CYP1A1, CYP1A2, CYP1B1, CYP26A1, CYP26B1, CYP26C1, CYP27C1, CYP2A6, CYP2A7, CYP2B6, CYP2C18, CYP2C8, CYP2C9, CYP2D6, CYP2S1, CYP2W1, CYP3A4, CYP3A5, CYP3A7, CYP3A7-CYP3A51P, DAB2, DAD1, DAZAP2, DDX3Y, DERL1, DGAT1, DGAT2, DGKZ, DHRS3, DHRS4, DHRS4L2, DHRS7C, DHRS9, DKK1, DNMT3A, DNMT3B, DUSP1, E2F1, EIF4H, ELK1, ELP2, EPHA3, EPO, ERBB4, ESRRG, EXT1, EZH2, F11R, FABP5, FCF1, FGFR2, FOXN1, FRMD4A, FUS, FXYD3, FZD10, FZD4, FZD7, GABPA, GABPB1, GATA4, GDAP1, GDAP2, GJA1, GJB2, GJB3, GLUD1, GPR108, GRSF1, HAMP, HDAC2, HMGA1, HMGCS1, HNF4A, HNRNPDL, HOXA1, HOXA2, HOXA9, HOXC8, HOXC9, HOXD1, HOXD8, HSD17B2, HSD17B6, HTRA2, IDH3A, IGF2R, IGFBP2, IGFBP7, INSIG1, IRF2BP1, IRX3, ISCU, ISL1, JAK2, JUND, KIF21B, KLF4, KRTAP19-6, LCN12, LEP, LHX1, LRAT, LRIF1, LRRC37A2, LTK, LYN, LYPLA2, MAP1B, MAPK1, MAPK11, MAPK12, MAPK13, MAPK14, MAPK3, MED1, MED25, MICB, MKRN1, MORC3, MRPL11, MYB, MYOG, NCOA1, NCOA6, NCOR2, NDUFA13, NFE2L2, NHSL1, NOP10, NOS1, NOTCH1, NR0B1, NR0B2, NR1H4, NR2C1, NR2F1, NR2F2, NR4A2, NRARP, NREP, NRIP1, NSD1, NTRK3, NUDT22, OLFML1, OPN4, OPN5, OSBPL2, OSR1, OTUD7B, OVCA2, OXT, PALLD, PAX2, PCDHB4, PCK1, PDGFRB, PHB2, PIK3CA, PIP4P2, PLB1, PML, PNLIP, PNPLA4, PNRC1, PPARA, PPARD, PPARG, PPP4C, PRAME, PRKCD, PRMT2, PTCH1, PTF1A, PTGES, PTK2B, PTK6, PTK7, PUF60, RAI1, RARA, RARB, RARG, RASAL1, RBM12, RBP1, RBP2, RBP3, RBP4, RBP5, RBP7, RBPMS, RDH10, RDH11, RDH12, RDH13, RDH14, RDH16, RDH5, RDH8, RERE, RET, RETSAT, RHO, RLBP1, ROR2, RORA, RORB, RPE65, RSPO3, RXRA, RXRB, RXRG, SAR1A, SCARB1, SCPEP1, SDR16C5, SDR9C7, SEC24C, SEMA6C, SEPHS2, SERPINA5, SERPINF1, SETX, SF3A3, SH3D19, SLC10A3, SLC2A1, SLC34A1, SLC40A1, SLC4A1, SLC6A4, SMARCA5, SMG7, SNW1, SOCS6, SOX9, SPSB4, SRC, SREBF1, SRP14, STAT3, STAT5A, STAT5B, STRA6, STRA8, STX16, SUMO2, TACC1, TBX1, TBXT, TDRD5, TEAD2, TESC, TH, THRAP3, TIE1, TMEM161A, TNC, TOMM22, TPH1, TPM1, TRIM16, TRIML2, TSHB, TSHZ1, TTR, TWF2, TXNIP, TYMS, UBA1, UBE2D3, UBE3A, UGT1A1, UGT1A10, UGT1A3, UGT1A4, UGT1A5, UGT1A6, UGT1A7, UGT1A8, UGT1A9, UGT2A1, UGT2A2, UGT2A3, UGT2B10, UGT2B11, UGT2B15, UGT2B17, UGT2B28, UGT2B4, UGT2B7, UHRF1, UNC45A, URGCP, USP22, VDR, WNT10B, WNT11, WNT2, WNT3, WNT3A, WNT5A, WNT5B, WNT6, WNT7B, WNT8A, WNT8B, WNT9A, WNT9B, WTAP, XDH, YAP1, YES1, YY1, ZIC3, ZMYM2, ZNF35, ZNF536, ZNF710

Column: mmc2.xlsx-DNMs_in_VARGs-Gene_refGene
Caption: Supplementary material
Genes (146): ABCA1, ABL2, ABTB2, ACER2, ACTN4, ADH6, ADNP2, AKR1B15, ALDH1A2, ANKRD17, AP3D1, APOB, ARF1, ASXL1, ATM, ATXN2, BAX, BECN1, CAT, CDC42, CDX1, CNOT1, CPD, CREM, CRKL, CTBP2, CTNNB1, CTSH, CYP1A1, CYP1A2, CYP26B1, CYP27C1, CYP2C9, CYP3A5, DAB2, DGAT1, DGKZ, DKK1, DNMT3A, ELK1, EPHA3, ERBB4, EXT1, FGFR2, FOXN1, GATA4, GDAP2, GJB3, GLUD1, GPR108, HDAC2, HOXA1, HOXD1, HSD17B2, IGF2R, INSIG1, KIF21B, LCN12, LRRC37A2, LTK, LYN, MAP1B, MAPK13, MAPK3, MED25, MKRN1, MORC3, MYB, NCOA1, NCOA6, NCOR2, NDUFA13, NHSL1, NOS1, NOTCH1, NR0B1, NR2F1, NR4A2, NRIP1, NSD1, OLFML1, OVCA2, PCDHB4, PDGFRB, PIK3CA, PIP4P2, PML, PPARD, PPARG, PRAME, PRMT2, PTCH1, PTGES, PTK2B, PTK7, PUF60, RAI1, RARA, RASAL1, RBM12, RBP1, RBP7, RDH5, RDH8, RERE, RORA, RORB, RPE65, SCARB1, SDR16C5, SETX, SH3D19, SLC2A1, SLC34A1, SLC40A1, SLC4A1, SLC6A4, SMARCA5, SMG7, SOX9, STAT5A, STRA8, TACC1, TDRD5, TH, THRAP3, TIE1, TNC, TPH1, TSHZ1, TWF2, UBE3A, UGT1A5, UGT2A3, UGT2B10, UGT2B4, UGT2B7, UHRF1, URGCP, USP22, WNT5A, WNT7B, WNT9A, WNT9B, ZNF536, ZNF710

Column: mmc2.xlsx-RIVs_in_VARGs-Gene_refGene
Caption: Supplementary material
Genes (361): ABCA1, ABL2, ABTB2, ACER2, ACTN4, ADH1A, ADH1C, ADH4, ADH5, ADH6, ADH7, ADNP2, AFP, AHSP, AKR1B1, AKR1B10, AKR1B15, AKR1C3, AKR1C4, ALDH1A1, ALDH1A2, ALDH8A1, ANKRD10, ANKRD17, AOX1, AP3D1, APOA1, APOA4, APOB, AQP1, AQP3, ARG1, ARID5A, ASXL1, ATM, ATP7A, ATXN2, AURKA, BCO1, BCO2, BECN1, BMP2, BMP6, BRINP1, BRINP2, BRINP3, C8G, CALR, CAP1, CAPZA1, CASD1, CAT, CCND1, CCND2, CD38, CDC37, CDKN2D, CDX1, CLINT1, CLK2, CNOT1, CNOT7, COL1A1, CPD, CRABP1, CRABP2, CREB1, CREM, CRKL, CSF3R, CTBP2, CTNNB1, CTSH, CYP1A1, CYP1A2, CYP1B1, CYP26A1, CYP26B1, CYP26C1, CYP2A6, CYP2A7, CYP2B6, CYP2C18, CYP2C8, CYP2C9, CYP2D6, CYP2S1, CYP2W1, CYP3A4, CYP3A5, DAB2, DAD1, DERL1, DGAT1, DGAT2, DGKZ, DHRS3, DHRS4, DHRS4L2, DHRS7C, DHRS9, DKK1, DNMT3A, DNMT3B, DUSP1, EIF4H, ELP2, EPHA3, EPO, ERBB4, ESRRG, EXT1, EZH2, F11R, FABP5, FGFR2, FOXN1, FRMD4A, FUS, FXYD3, FZD10, FZD4, FZD7, GABPA, GABPB1, GATA4, GDAP1, GDAP2, GJA1, GJB2, GJB3, GLUD1, GPR108, GRSF1, HDAC2, HMGCS1, HNF4A, HNRNPDL, HOXA1, HOXA9, HOXC8, HOXC9, HOXD1, HOXD8, HSD17B2, HSD17B6, HTRA2, IDH3A, IGF2R, IGFBP2, IGFBP7, INSIG1, IRX3, ISCU, ISL1, JAK2, JUND, KIF21B, KLF4, KRTAP19-6, LRAT, LRIF1, LRRC37A2, LTK, LYN, LYPLA2, MAP1B, MAPK1, MAPK12, MAPK13, MAPK14, MAPK3, MED1, MED25, MICB, MKRN1, MORC3, MRPL11, MYB, MYOG, NCOA1, NCOA6, NCOR2, NDUFA13, NFE2L2, NHSL1, NOS1, NOTCH1, NR0B1, NR0B2, NR1H4, NR2C1, NR4A2, NRARP, NREP, NRIP1, NSD1, NTRK3, NUDT22, OLFML1, OPN4, OPN5, OSBPL2, OSR1, OTUD7B, OVCA2, PALLD, PAX2, PCDHB4, PCK1, PDGFRB, PHB2, PIK3CA, PIP4P2, PLB1, PML, PNLIP, PNPLA4, PNRC1, PPARA, PPARD, PPARG, PPP4C, PRAME, PRKCD, PRMT2, PTCH1, PTF1A, PTGES, PTK2B, PTK6, PTK7, PUF60, RAI1, RARA, RARB, RARG, RASAL1, RBM12, RBP1, RBP2, RBP3, RBP4, RBP5, RBP7, RBPMS, RDH10, RDH11, RDH12, RDH13, RDH16, RDH5, RDH8, RERE, RET, RETSAT, RHO, RLBP1, ROR2, RORA, RORB, RPE65, RXRA, RXRG, SCARB1, SCPEP1, SDR16C5, SDR9C7, SEC24C, SEMA6C, SEPHS2, SERPINA5, SERPINF1, SETX, SF3A3, SH3D19, SLC10A3, SLC2A1, SLC34A1, SLC40A1, SLC4A1, SLC6A4, SMARCA5, SMG7, SNW1, SOCS6, SOX9, SPSB4, SRC, SREBF1, STAT3, STAT5A, STAT5B, STRA6, STRA8, STX16, TACC1, TBX1, TDRD5, TEAD2, TESC, TH, THRAP3, TIE1, TMEM161A, TNC, TOMM22, TPH1, TPM1, TRIM16, TSHB, TSHZ1, TWF2, TXNIP, TYMS, UBE2D3, UBE3A, UGT1A1, UGT1A10, UGT1A3, UGT1A4, UGT1A5, UGT1A6, UGT1A7, UGT1A8, UGT1A9, UGT2A1, UGT2A3, UGT2B10, UGT2B11, UGT2B15, UGT2B28, UGT2B4, UGT2B7, UHRF1, UNC45A, URGCP, USP22, VDR, WNT10B, WNT11, WNT2, WNT3, WNT3A, WNT5A, WNT5B, WNT7B, WNT8A, WNT8B, WNT9A, WNT9B, WTAP, XDH, YAP1, YES1, YY1, ZIC3, ZMYM2, ZNF35, ZNF536, ZNF710

Column: mmc10.xlsx-Network_VA-related_biomarkers-name
Caption: Supplementary material
Genes (311): ABCA1, ABL2, ACER2, ACHE, ADCY3, ADNP, ADNP2, AGAP2, AGO1, AGO4, AHI1, AKAP9, ALDH5A1, AMPD1, ANK2, ANK3, AP1S2, AP2S1, AP3D1, APH1A, ARF1, ARHGAP5, ARID1B, ARID2, ARX, ASAP2, ASH1L, ASXL3, ATM, ATP10A, ATP1A1, ATP1A3, ATP2B4, ATP7A, ATRX, AVPR1A, AWAT2, BAZ2B, BCL11A, BCORL1, BRAF, BRWD3, BTAF1, CACNA1D, CAMK2A, CAPRIN1, CASK, CAT, CCT4, CDC42BPB, CDH13, CDK13, CDKL5, CHD1, CHD2, CHD3, CHD7, CHD8, CHRNA7, CIC, CLASP1, CNKSR2, CNOT1, CNOT3, CORO1A, CPD, CREBBP, CSDE1, CTBP2, CTCF, CTNNB1, CUL3, CUX1, CUX2, CYFIP1, CYP26B1, CYP27C1, DDX3X, DEAF1, DGAT1, DIP2C, DLGAP1, DLL1, DMD, DNMT3A, DPYSL2, DSCAM, DVL3, DYNC1H1, DYRK1A, EHMT1, EIF4E, EIF4H, ELK1, EP300, EP400, EXT1, FBN1, FBXO11, FMR1, FOXG1, FOXP1, FOXP2, FZD4, GABRA5, GABRB1, GABRB3, GABRG3, GATA4, GDAP2, GIGYF2, GLUD1, GNAI1, GPC4, GRIA1, GRIA2, GRIN1, GRIN2B, GTF2I, GTF2IRD1, HCFC1, HDAC8, HDLBP, HECW2, HEPACAM, HERC2, HNRNPH2, HNRNPU, HUWE1, ILF2, INSIG1, INTS6, IQSEC2, JAK2, JARID2, KANSL1, KAT2B, KAT6A, KDM5C, KDM6A, KDM6B, KIRREL3, KMT2A, KMT2C, KMT2E, LAMB1, LCN12, LDB1, LEO1, LLGL1, LRRC37A2, MAGEL2, MAPK11, MAPK12, MAPK3, MBD5, MCM6, MECP2, MED13, MED13L, MEIS2, MIB1, MORC3, MTOR, MYB, MYO9B, MYT1L, NAA15, NACC1, NBEA, NCKAP1, NCOA6, NEXMIF, NFIB, NLGN1, NLGN2, NLGN3, NLGN4X, NR0B1, NR2F1, NR3C2, NR4A2, NRXN1, NSD1, NTNG1, NUAK1, OCRL, PAK2, PAX5, PER2, PHF12, PHF2, PHF21A, PHF3, PHF7, PHF8, PIK3CA, PLXNB1, PNPLA4, POGZ, PPARD, PPP2R5D, PPP4C, PPP5C, PRKCB, PRKD1, PRMT2, PRODH, PSMD12, PTEN, PTK7, PTPN11, PUF60, QRICH1, RAB2A, RAI1, RALA, RAPGEF4, RARA, RASAL1, RBM12, RELN, RERE, RIMS1, RLIM, RNF38, RORA, RORB, RPL10, RPS6KA3, SET, SETBP1, SETD2, SETD5, SETX, SH3D19, SHANK2, SIN3A, SKI, SLC34A1, SLC7A3, SLC9A6, SMARCA2, SMARCA4, SMARCA5, SMARCC2, SMC1A, SMC3, SON, SOX5, SPARCL1, SPAST, SPEN, SPP2, SRCAP, SREBF1, SRSF11, STAG1, STAT5A, STXBP1, SYNE1, SYT1, TAF1, TANC2, TAOK2, TBC1D23, TBL1XR1, TBR1, TBX1, TCF20, TCF4, TCF7L2, TERF2, TLK2, TNC, TNRC6B, TRAF7, TRAPPC9, TRIO, TRIP12, TRRAP, TSC2, TSHZ1, TUBA1A, TXNIP, TYMS, UBA1, UBE3A, UBE3C, UBN2, UBR5, UNC13A, UPF3B, USP15, USP22, USP7, USP9X, VEZF1, VIL1, WAC, WDFY3, WDR26, WNT7B, WNT9A, WNT9B, YES1, ZC3H4, ZIC3, ZMYND11, ZNF292, ZNF462

Column: mmc6.xlsx-CNVs_associated_with_VARGs-Ensembl_Gene_ID
Caption: Supplementary material
Genes (167): ABCA1, ACER2, ACTN4, ADH4, ADH6, ADH7, ADNP2, AHSP, AKR1B10, AKR1B15, AKR1C4, AKT1, ALDH1A1, ALDH1A2, ANKRD17, AQP3, ARID5A, ASXL1, ATM, ATP7A, ATXN2, AURKA, AWAT2, BCL2, BCO1, BCO2, BECN1, BMP6, BRINP3, C8G, CALR, CAPZA1, CD38, CDC42, CREM, CRKL, CYP2A6, CYP2A7, CYP2B6, CYP2C18, DDX3Y, DGAT2, DGKZ, DHRS3, DHRS4, DHRS4L2, DHRS7C, DKK1, DNMT3B, E2F1, EIF4H, ELK1, EPHA3, EPO, ERBB4, FABP5, FRMD4A, FZD10, FZD4, GABPA, GATA4, GJB3, HOXC8, HOXC9, HSD17B2, IGF2R, IGFBP2, INSIG1, JAK2, KIF21B, KRTAP19-6, LCN12, LRIF1, LRRC37A2, MAPK1, MAPK11, MAPK12, MAPK3, MICB, MORC3, NCOA6, NCOR2, NOP10, NOS1, NOTCH1, NR0B1, NR1H4, NR4A2, NRIP1, NSD1, OLFML1, OPN4, OSBPL2, OVCA2, PALLD, PIK3CA, PNPLA4, PPARG, PPP4C, PRAME, PRMT2, PTGES, PTK6, RAI1, RARB, RASAL1, RBM12, RBP3, RBPMS, RDH11, RDH12, RDH13, RDH16, RDH8, RERE, ROR2, RORA, RXRA, SAR1A, SCARB1, SCPEP1, SEC24C, SEMA6C, SERPINA5, SERPINF1, SF3A3, SH3D19, SLC10A3, SLC34A1, SLC4A1, SNW1, SOCS6, SREBF1, STAT3, STAT5A, STAT5B, STX16, TACC1, TBX1, TESC, TIE1, TRIML2, TSHB, TSHZ1, TXNIP, TYMS, UBA1, UBE3A, UGT1A10, UGT1A4, UGT1A6, UGT1A7, UGT1A8, UGT1A9, UGT2A1, UGT2A2, UGT2B17, UNC45A, WNT3, WNT6, WNT9B, WTAP, YAP1, YES1, ZIC3, ZMYM2, ZNF35

Column: mmc6.xlsx-CNVs_associated_with_VARGs-Gene
Caption: Supplementary material
Genes (169): ABCA1, ACER2, ACTN4, ADH4, ADH6, ADH7, ADNP2, AHSP, AKR1B10, AKR1B15, AKR1C4, AKT1, ALDH1A1, ALDH1A2, ANKRD17, AQP3, ARID5A, ASXL1, ATM, ATP7A, ATXN2, AURKA, AWAT2, BCL2, BCO1, BCO2, BECN1, BMP6, BRINP3, C8G, CALR, CAPZA1, CD38, CDC42, CREM, CRKL, CYP2A6, CYP2A7, CYP2B6, CYP2C18, DDX3Y, DGAT2, DGKZ, DHRS3, DHRS4, DHRS4L2, DHRS7C, DKK1, DNMT3B, E2F1, EIF4H, ELK1, EPHA3, EPO, ERBB4, FABP5, FRMD4A, FZD10, FZD4, GABPA, GATA4, GJB3, HOXC8, HOXC9, HSD17B2, IGF2R, IGFBP2, INSIG1, JAK2, KIF21B, KRTAP19-6, LCN12, LRIF1, LRRC37A2, MAPK1, MAPK11, MAPK12, MAPK3, MICB, MORC3, NCOA6, NCOR2, NOP10, NOS1, NOTCH1, NR0B1, NR1H4, NR4A2, NRIP1, NSD1, OLFML1, OPN4, OSBPL2, OVCA2, PALLD, PIK3CA, PNPLA4, PPARG, PPP4C, PRAME, PRMT2, PTGES, PTK6, RAI1, RARB, RASAL1, RBM12, RBP3, RBPMS, RDH11, RDH12, RDH13, RDH16, RDH8, RERE, ROR2, RORA, RXRA, SAR1A, SCARB1, SCPEP1, SEC24C, SEMA6C, SERPINA5, SERPINF1, SF3A3, SH3D19, SLC10A3, SLC34A1, SLC4A1, SNW1, SOCS6, SREBF1, STAT3, STAT5A, STAT5B, STX16, TACC1, TBX1, TESC, TIE1, TRIML2, TSHB, TSHZ1, TXNIP, TYMS, UBA1, UBE3A, UGT1A10, UGT1A3, UGT1A4, UGT1A5, UGT1A6, UGT1A7, UGT1A8, UGT1A9, UGT2A1, UGT2A2, UGT2B17, UNC45A, WNT3, WNT6, WNT9B, WTAP, YAP1, YES1, ZIC3, ZMYM2, ZNF35

Column: mmc11.xlsx-324_VA-related_biomarkers-Gene
Caption: Supplementary material
Genes (324): ABCA1, ABL2, ACER2, ACHE, ADCY3, ADNP, ADNP2, AGAP2, AGO1, AGO4, AHI1, AKAP9, AKR1B15, ALDH5A1, AMPD1, ANK2, ANK3, AP1S2, AP2S1, AP3D1, APBB1, APH1A, ARF1, ARHGAP5, ARID1B, ARID2, ARX, ASAP2, ASH1L, ASXL3, ATM, ATP10A, ATP1A1, ATP1A3, ATP2B4, ATP7A, ATRX, AVPR1A, AWAT2, BAZ2B, BCL11A, BCORL1, BRAF, BRWD3, BTAF1, C8G, CACNA1D, CAMK2A, CAPRIN1, CASK, CAT, CCT4, CDC42BPB, CDH13, CDK13, CDKL5, CHD1, CHD2, CHD3, CHD7, CHD8, CHRNA7, CIC, CLASP1, CNKSR2, CNOT1, CNOT3, CORO1A, CPD, CREBBP, CSDE1, CTBP2, CTCF, CTNNB1, CUL3, CUX1, CUX2, CYFIP1, CYP26B1, CYP27C1, DDX3X, DEAF1, DGAT1, DIP2C, DLGAP1, DLL1, DMD, DNMT3A, DPYSL2, DSCAM, DVL3, DYNC1H1, DYRK1A, EHMT1, EIF4E, EIF4H, ELK1, EP300, EP400, EXT1, FBN1, FBXO11, FMR1, FOXG1, FOXP1, FOXP2, FZD4, GABRA5, GABRB1, GABRB3, GABRG3, GATA4, GDAP2, GIGYF2, GLUD1, GNAI1, GPC4, GRIA1, GRIA2, GRIN1, GRIN2B, GTF2I, GTF2IRD1, HCFC1, HDAC8, HDLBP, HECW2, HEPACAM, HERC2, HNRNPH2, HNRNPU, HOXD1, HUWE1, ILF2, INSIG1, INTS6, IQSEC2, JAK2, JARID2, KANSL1, KAT2B, KAT6A, KDM5C, KDM6A, KDM6B, KIRREL3, KMT2A, KMT2C, KMT2E, LAMB1, LCN12, LDB1, LEO1, LLGL1, LRRC37A2, LTK, MAGEL2, MAPK11, MAPK12, MAPK3, MBD5, MCM6, MECP2, MED13, MED13L, MEIS2, MIB1, MORC3, MTOR, MYB, MYO9B, MYT1L, NAA15, NACC1, NBEA, NCKAP1, NCOA6, NEXMIF, NFIB, NLGN1, NLGN2, NLGN3, NLGN4X, NR0B1, NR2F1, NR3C2, NR4A2, NRXN1, NSD1, NTNG1, NUAK1, OCRL, OVCA2, PAK2, PAX5, PCDHB4, PER2, PHF12, PHF2, PHF21A, PHF3, PHF7, PHF8, PIK3CA, PLXNB1, PNPLA4, POGZ, PPARD, PPP2R5D, PPP4C, PPP5C, PRKCB, PRKD1, PRMT2, PRODH, PSMD12, PTEN, PTK7, PTPN11, PUF60, QRICH1, RAB2A, RAI1, RALA, RAPGEF4, RARA, RASAL1, RBM12, RBP3, RELN, RERE, RIMS1, RLIM, RNF38, RORA, RORB, RPL10, RPS6KA3, SET, SETBP1, SETD2, SETD5, SETX, SH3D19, SHANK2, SIN3A, SKI, SLC10A3, SLC34A1, SLC7A3, SLC9A6, SMARCA2, SMARCA4, SMARCA5, SMARCC2, SMC1A, SMC3, SON, SOX5, SPARCL1, SPAST, SPEN, SPP2, SRCAP, SREBF1, SRSF11, STAG1, STAT5A, STXBP1, SYNE1, SYNGAP1, SYT1, TAF1, TAF6, TANC2, TAOK2, TBC1D23, TBL1XR1, TBR1, TBX1, TCF20, TCF4, TCF7L2, TERF2, TLK2, TNC, TNRC6B, TRAF7, TRAPPC9, TRIO, TRIP12, TRRAP, TSC2, TSHZ1, TUBA1A, TWF2, TXNIP, TYMS, UBA1, UBE3A, UBE3C, UBN2, UBR5, UNC13A, UPF3B, USP15, USP22, USP7, USP9X, VEZF1, VIL1, WAC, WDFY3, WDR26, WNT7B, WNT9A, WNT9B, YES1, ZC3H4, ZIC3, ZMYND11, ZNF292, ZNF462, ZNF710

Column: mmc11.xlsx-VA_vs_OXT-VA_only
Caption: Supplementary material
Genes (81): ABCA1, ABL2, ACER2, ADNP2, AKR1B15, ALDH5A1, AP3D1, ARF1, ATM, ATP7A, AWAT2, C8G, CAT, CDC42BPB, CDH13, CHD2, CNOT1, CPD, CTBP2, CUX2, CYP26B1, CYP27C1, DEAF1, DGAT1, EIF4H, EXT1, GATA4, GDAP2, GLUD1, HDLBP, HNRNPH2, HOXD1, INSIG1, INTS6, LCN12, LRRC37A2, LTK, MIB1, MORC3, MYB, NACC1, NCOA6, NR0B1, OVCA2, PCDHB4, PNPLA4, PPARD, PPP4C, PRMT2, PUF60, RARA, RASAL1, RBM12, RBP3, SETX, SH3D19, SLC10A3, SLC34A1, SMARCA5, SREBF1, SRSF11, TAF6, TBC1D23, TERF2, TNC, TSHZ1, TWF2, TXNIP, TYMS, UBA1, UBN2, UPF3B, USP22, USP7, WAC, WNT9A, WNT9B, YES1, ZIC3, ZMYND11, ZNF710

Column: mmc11.xlsx-VA_vs_OXT-OXT_only
Caption: Supplementary material
Genes (215): ACTG1, ADCY2, ADCY5, ADCY9, ADCYAP1, ADM2, AFF2, AGTR2, AHDC1, ANKRD11, APLN, APLNR, ARHGEF9, ARRB1, ATF4, ATP2B2, AVPR2, AXL, BEX3, BIRC3, BTK, BTRC, CACNA1C, CACNA1E, CACNA1F, CACNA1S, CACNA2D1, CACNA2D3, CACNB2, CAMK1D, CASR, CASZ1, CBL, CCL5, CDH10, CELF4, CEP135, CHRM1, CHRM2, CLCN4, CLIP3, CLTB, CLTCL1, CNTNAP4, CRHR1, CTTNBP2, CUL1, CXCR3, CYSLTR1, DAPP1, DEFB103B, DISC1, DLG3, DLG4, DLGAP2, DLX3, DMPK, DNM2, EEF1A2, EFR3A, EGF, ELAVL3, EPN2, ERBIN, F2, FBXW11, FGF16, FGF2, FGFR1, FGFR1OP2, FGFR4, FLRT1, FLRT2, FNBP1L, FRMPD4, GAB1, GABBR1, GABBR2, GABRA3, GABRB2, GNAO1, GNAS, GNRHR, GPHN, GPR27, GPR83, GRIK5, GRK2, GRM5, GRM6, GRM7, GRPR, HCN1, HCRTR1, HDAC1, HIVEP3, HRH2, HSP90AA1, HTR2C, HTR5A, IAPP, IKBKB, IKBKG, IRAK1, IRF2BPL, ITGAV, ITPR1, ITPR2, ITPR3, ITSN1, KATNAL2, KCND3, KCNJ6, KCNQ2, KCNQ3, KCNS3, KDR, KIDINS220, KIF14, KIF5C, KL, KLB, KRAS, LAMA3, LAMB3, LAMC3, LPAR4, LRP2, LRRC4C, MAGED1, MAP2K1, MAP2K2, MAP2K5, MAP3K14, MAPK7, MC2R, MC5R, MKX, MYH10, MYO1E, MYO5A, NCK2, NFATC1, NFIA, NFKB2, NFKBIZ, NINL, NOXO1, NPBWR1, NPY4R, NRP1, NRXN3, NUDCD2, OPHN1, OR52M1, P2RX5, P2RY10, P2RY4, PACS1, PARD3B, PCDH11X, PCDH19, PCOLCE, PHIP, PPM1D, PPP2CA, PRKAB2, PRKD2, PROK2, PSMD2, PTCHD1, PTHLH, RAF1, RAP1A, REPS2, RFX3, RGS2, RIPK1, RLN2, RYR1, RYR2, S1PR1, SARM1, SCARB2, SCN1A, SCN2A, SCN8A, SHANK3, SHB, SHOX, SLC18A3, SLC6A1, SLITRK5, SMAD4, STXBP5, SYNCRIP, SYNJ1, TAB3, TCF3, TFRC, TLR3, TRAF2, TRIM23, TRPM1, UNC79, UNC80, VAMP7, VAV2, VAV3, VCAM1, VIPR2, WDFY4, WDR45, YWHAG, ZNF804A

Column: mmc11.xlsx-VA_vs_OXT-VA_OXT
Caption: Supplementary material
Genes (243): ACHE, ADCY3, ADNP, AGAP2, AGO1, AGO4, AHI1, AKAP9, AMPD1, ANK2, ANK3, AP1S2, AP2S1, APBB1, APH1A, ARHGAP5, ARID1B, ARID2, ARX, ASAP2, ASH1L, ASXL3, ATP10A, ATP1A1, ATP1A3, ATP2B4, ATRX, AVPR1A, BAZ2B, BCL11A, BCORL1, BRAF, BRWD3, BTAF1, CACNA1D, CAMK2A, CAPRIN1, CASK, CCT4, CDK13, CDKL5, CHD1, CHD3, CHD7, CHD8, CHRNA7, CIC, CLASP1, CNKSR2, CNOT3, CORO1A, CREBBP, CSDE1, CTCF, CTNNB1, CUL3, CUX1, CYFIP1, DDX3X, DIP2C, DLGAP1, DLL1, DMD, DNMT3A, DPYSL2, DSCAM, DVL3, DYNC1H1, DYRK1A, EHMT1, EIF4E, ELK1, EP300, EP400, FBN1, FBXO11, FMR1, FOXG1, FOXP1, FOXP2, FZD4, GABRA5, GABRB1, GABRB3, GABRG3, GIGYF2, GNAI1, GPC4, GRIA1, GRIA2, GRIN1, GRIN2B, GTF2I, GTF2IRD1, HCFC1, HDAC8, HECW2, HEPACAM, HERC2, HNRNPU, HUWE1, ILF2, IQSEC2, JAK2, JARID2, KANSL1, KAT2B, KAT6A, KDM5C, KDM6A, KDM6B, KIRREL3, KMT2A, KMT2C, KMT2E, LAMB1, LDB1, LEO1, LLGL1, MAGEL2, MAPK11, MAPK12, MAPK3, MBD5, MCM6, MECP2, MED13, MED13L, MEIS2, MTOR, MYO9B, MYT1L, NAA15, NBEA, NCKAP1, NEXMIF, NFIB, NLGN1, NLGN2, NLGN3, NLGN4X, NR2F1, NR3C2, NR4A2, NRXN1, NSD1, NTNG1, NUAK1, OCRL, PAK2, PAX5, PER2, PHF12, PHF2, PHF21A, PHF3, PHF7, PHF8, PIK3CA, PLXNB1, POGZ, PPP2R5D, PPP5C, PRKCB, PRKD1, PRODH, PSMD12, PTEN, PTK7, PTPN11, QRICH1, RAB2A, RAI1, RALA, RAPGEF4, RELN, RERE, RIMS1, RLIM, RNF38, RORA, RORB, RPL10, RPS6KA3, SET, SETBP1, SETD2, SETD5, SHANK2, SIN3A, SKI, SLC7A3, SLC9A6, SMARCA2, SMARCA4, SMARCC2, SMC1A, SMC3, SON, SOX5, SPARCL1, SPAST, SPEN, SPP2, SRCAP, STAG1, STAT5A, STXBP1, SYNE1, SYNGAP1, SYT1, TAF1, TANC2, TAOK2, TBL1XR1, TBR1, TBX1, TCF20, TCF4, TCF7L2, TLK2, TNRC6B, TRAF7, TRAPPC9, TRIO, TRIP12, TRRAP, TSC2, TUBA1A, UBE3A, UBE3C, UBR5, UNC13A, USP15, USP9X, VEZF1, VIL1, WDFY3, WDR26, WNT7B, ZC3H4, ZNF292, ZNF462
